Paper: PMC11419235
Source: Rummagene, which extracts columns of genes from supplementary tables. Genes are given as human symbols even where the study used another organism, and not in the table's order.

Column: nihpp-2024.09.13.24310337v1.nxml-Table_1-Unnamed_1
Genes (11): CCL2 CCL5 CCL8 CXCL10 IL17A IL18 IL2 IL5 IL6 IL7 IL9

Column: nihpp-2024.09.13.24310337v1.nxml-Table_1-Unnamed_2
Genes (12): CCL1 CCL13 CCL17 CCL27 CXCL13 CXCL5 IFNL2 KITLG LIF TNFSF10 TPO TSLP
